Source: Rummagene, which extracts columns of genes from supplementary tables. Genes are given as human symbols even where the study used another organism, and not in the table's order.

Genes (770): HJURP, NAT14, APPL2, LDB1, RPL37, NDUFAF8, TRIM32, CPNE1, TPRN, PAK2, NSFL1C, MAP4, C1GALT1, AP4M1, SMC1A, GANC, MED16, IFT140, SUOX, EI24, DDHD2, NHERF1, ALMS1, MYH9, COQ8B, TSPAN4, BIN1, NCOA5, LUC7L2, EIF4EBP2, KIF4A, LMNB1, OGFR, BRPF1, KCTD3, RAD54L, RPUSD3, RBM4, CHD4, NCKIPSD, KLHL22, PDHA1, RPS2, SCYL2, ZBTB35, SUN1, MYCL, PIGU, BORCS6, DTNBP1, KIFAP3, CHPF, CITED4, VGLL4, CDK16, PPFIBP2, UBL5, CD59, HMCES, HECTD4, MIF4GD, S100PBP, ESRRA, ANKLE2, CMTR1, CCDC51, ERCC6L, B3GNT2, GRB2, PRIM2, SLC4A2, SENP5, ZC3H11A, TERF2, GSN, INO80C, YJU2B, THRA, ZFYVE27, EPN1, TTI1, SLC25A19, SNRNP70, PIP5K1A, IDI1, ELOA, SUMF2, CTTN, CLDN12, PPP6R1, SLX9, TMEM127, EVL, EEIG1, ERH, ORC2, ORAI1, MAP7D1, TRAPPC9, ZNF266, RIMKLB, SCD, CTDNEP1, UBP1, SAC3D1, SEC16A, MTMR14, MECR, BID, STK39, CENPX, MIER2, ATP6V0A1, RACGAP1, TTYH3, JUNB, DNAJB12, INTS14, CALM2, RCC1, CPTP, NECTIN1, KLC1, TMEM35A, KANSL2, FANCF, TIA1, CPSF7, PDE4B, SLC2A4RG, TIAL1, PFKFB3, C2orf68, MRPL18, PISD, PCYT2, CDR2L, YY1, BAIAP2, DMAC1, ZNF444, ADCK2, STRADA, GTF2F1, PIP4K2C, ISY1-RAB43, SLC35F2, NCAPD3, MAP7D3, PHAF1, NKRF, MRPL4, AP2A1, TESK1, STK25, C1orf74, MFAP3, TFR2, UBR4, AP1AR, U2AF1L4, PFN2, TAF9B, FADS2, FKBP4, PFKP, SRCAP, INTS15, WRAP73, MAN2A1, ZNF232, SGCE, OSBP, SLC25A29, TMEM101, EFNA3, SREBF2, IRF3, TRAPPC1, AK2, PEA15, ZNF576, NDRG3, RNF185, BECN1, NELFB, BCL2L1, MAB21L1, NUP188, PROSER1, TLX2, TCF3, MAFG, GALK1, TXNL4B, CCND3, PMPCB, INTS9, ORAI2, RELL2, DNAJC13, TBC1D4, PHF13, TTC33, ANKRD10, ABHD14A-ACY1, PARVB, LZIC, GNG3, DYNC2LI1, CCNT1, RPTOR, ZNF124, ZCCHC8, ZZZ3, DIRAS1, C2orf42, SESN2, DNTTIP1, C19orf47, DCAF8, SAMD4B, ZNF787, GEMIN4, WDR45B, TMX3, SNAP29, CALM3, OSGEP, TNFSF12, HAUS6, METTL23, TPR, IP6K2, SMG5, POMGNT1, ACADVL, RBM12, MBD3, ADORA2A, SGF29, DDIT4, ARF6, ZNF48, HIF1AN, PSMB2, METTL2A, MFSD11, MKKS, GLB1, DDX10, CSNK2A1, BRAP, MAGEA3, CREBL2, SMG7, ADPGK, CRABP2, UBE2H, TNFSF12-TNFSF13, PAGR1, MZT2A, FARP1, MPI, CNDP2, URM1, SETD1B, SLC2A1, HERC5, STK17A, TACC3, CTDSP2, C1GALT1C1, EIF4ENIF1, TNKS, IPO4, SF3A1, MSH6, NOLC1, POMT2, PPP1R35, ATP6V1E2, ZNF12, SRRM5, PABPC4, AMOTL1, WBP11, C7, DENND5A, L1CAM, CTPS1, TRADD, PIGS, SPIDR, WDR5, NDST1, VIPAS39, MED20, CSTF2T, COA4, DHX15, TIMM8B, ZNF22, SLC3A2, PNKP, AGO3, SLC25A28, RCCD1, C6orf89, ODF2L, FRYL, ZNG1B, RELA, RPS6KB1, DLK1, AP5M1, EEPD1, NARF, DR1, PAPOLA, FAM120AOS, NRBP1, CCAR2, LYPLA2, HEBP1, AZI2, QPRT, ADD1, UHRF1, CCNB1, GSPT1, PRPF4, NPLOC4, TBCC, MOB1A, CDCA7L, ABCB8, DTYMK, URGCP, DPF2, CUEDC2, ESF1, TIMM10, MON1B, ZYX, GET4, AP1S1, PKN1, PCGF3, RAD21, SH2B1, DOK4, NUTF2, ZFAND2B, RBM14-RBM4, PTMA, PRKAR1B, SCFD2, KXD1, SRSF8, WDR6, ST13, TNFAIP1, ETV4, ZNF581, PPP2R5C, TSEN54, DYNLL2, PKIG, RAD51, ADISSP, AGPAT4, ADARB2, PRPF6, TSC22D4, SIN3A, ZNF263, ACAP2, CTH, CA11, EXOC7, ANAPC15, SHKBP1, PPP3CC, FAR1, FEM1C, ESYT1, SEMA4C, MICAL1, ZCCHC17, PLD3, MCOLN1, ZNF317, LMNA, ZNF346, SSUH2, ELP6, PHLDA3, SDF4, TMEM177, RNF187, ZNF239, TMEM25, GM2A, TADA3, MTA3, SV2A, FBXO42, INSIG2, SPRY1, SCP2, SORT1, SYNJ2BP-COX16, MRGBP, THTPA, C1orf159, GFPT1, ARL2BP, FKBP10, FHOD1, ACTR5, GRK2, RAB22A, HIC2, GADD45GIP1, TRAPPC12, TMEM254, MTFP1, SMUG1, CAMK2G, NECAB3, SLCO4A1, SERPINH1, USP5, DOLK, AFAP1, MADD, FOXRED2, POLR1D, MVK, MED12, BCAT2, CALCOCO1, SPAG7, HIPK1, TCTA, NFATC3, KLC2, DCUN1D5, TMED5, CCDC34, TEX261, ACY1, PTGR3, APLP2, SLC1A5, DDX54, MAD1L1, C17orf58, GTF2IRD1, JUP, AUNIP, D2HGDH, KLHL18, B3GAT3, MCM5, SPPL3, TEX2, EMC8, PNKD, PCYOX1L, TMEM141, CYTH3, MOB2, ELF1, OLFM1, VAPB, VCL, SNX29, SLC35B4, PARD6A, LURAP1L, KIF2C, LRRC42, FOXM1, AASDHPPT, MAPKAP1, NDUFC1, LRSAM1, RBL2, AREL1, DHRS13, NASP, RAMP1, MXD3, SMC3, PPP4R3B, WBP1L, SUPT6H, CSGALNACT2, CLK3, RBM42, DDX19A, POLA2, FAM177A1, STK11, PDCD2L, BAX, CNP, YEATS4, OS9, KATNA1, SAMHD1, NBL1, PITPNC1, DCTN3, UBXN2B, PLTP, MTX1, TSKU, CCDC106, NRN1, C20orf96, AP3B2, USP48, E2F6, KIF2A, KCTD1, UBE2I, ETV1, FAM131A, PRR13, TMEM98, PES1, TRIM11, SHARPIN, NDUFV3, CSNK1E, UBE2L3, GALNT2, CAMKV, PTPN1, ILF3, LARP6, PRMT5, CUTC, GTPBP3, TWSG1, SYBU, KDM2A, ARID1B, RABGAP1, SCAF1, KAT5, ERLIN1, TK1, IFT43, ELF2, AMFR, EIF3E, CIT, TMEM214, SUV39H1, APIP, USE1, PCCB, DUT, ZKSCAN5, GCLM, HLA-A, DDRGK1, NME6, CDCA4, MYBBP1A, UTP23, CDAN1, MGST3, FBXW9, AKT2, CHD8, RAB6A, ZNF638, ETS1, HPS4, TMUB1, PRMT2, RNF167, NPEPPS, SORBS3, CCDC22, TTC9B, CYB561D2, RNF220, ACTN1, ENSA, POMGNT2, GLYR1, BLMH, U2AF2, PKMYT1, FZR1, THAP7, IPO5, C1orf216, TPX2, RNF145, RTL8B, CHRAC1, EFEMP2, MTERF2, STK40, HSPA4, CLN3, SPDL1, C1orf198, SLC30A5, B4GALNT1, URGCP-MRPS24, PDRG1, CDC6, USP4, ZBED6, MYO1C, COQ8A, CACTIN, STK10, SYNJ2BP, ATP6V0E2, RHOT2, HECTD1, ASB13, NPRL3, SMAP2, CHD6, SH3BP5L, PLOD1, SYNGR2, CHD2, KDM3A, MAP2K1, ITFG1, RAB3GAP1, DKC1, HOXD9, BTBD6, ARIH2, YJEFN3, DNMT1, TBC1D10B, ZSWIM7, WDR74, BET1, SERPINI1, CRELD2, ERO1A, NXF1, SIRT6, HDDC3, ARAP1, KNL1, GNS, XPC, LRRC8A, ZNF830, SIRT7, XXYLT1, GYS1, SPG7, GMNN, ISY1, MKI67, CIZ1, NKAIN1, VPS26B, FKBP2, CHCHD3, AASDH, GTF3C2, SCARB1, GOSR1, CTBP2, PCIF1, SLC1A1, SMYD3, LRRC14, TPRA1, PPDPF, PRRC2B, TMEM132A, TIGAR, PIM1, ARMC6, CEBPG, NRAS, TULP3, ABHD17B, ZFTA, PIAS3, ATXN10, KRIT1, SLC20A2, CDK5RAP2, RNF130, TMEM179B, CABIN1, PTMS, EXOC1, BCCIP, ARL6IP4, CENPV, MCPH1, PIGF, LRRC23, VSNL1, SWI5, ASCC2, RBM28, UNK, CTNS, ST6GALNAC6, ADCY6, THY1, CD320, RTL6, RBM8A, TMBIM4, DUSP4, PCSK7, SGPL1, ATAD3B, TECR, NKIRAS2, CCNA2, RUVBL1, SLC38A12, CDKN2C, SEC22A, APBB2, AKT1S1, TTC1, JMJD4, AP3M1, CCDC71, ISG20L2, EIF2S1, DIS3L2, DEDD2, FARS2, AGBL5, PSMD5, ACTR1B, STARD10, RTKN, AAR2, OGDHL, QTRT2, CNN3, AKAP19, ENO2, DHX38, NEIL2, SFXN3, CCDC43, ATP2C1, TAF6, TOP6BL, CLUH, PARP4, FBXO5, TEAD4
Column: media-3.xlsx-TRUB1KD-Annotation

Genes (54): DTNBP1, PIR, TPM3, ORMDL3, LRRFIP1, MAD1L1, RPL22, TRADD, MCM5, ESF1, MAT2A, NFATC3, ANKRD10, TNFAIP1, ARAP3, MAP7D1, ENO2, C1GALT1C1, CCNY, RHBDD2, USE1, SCP2, SCAF1, AFMID, MACROH2A2, HDGFL2, RACGAP1, NES, SLC25A39, PARP4, THEM6, CKAP5, FAM50A, KATNA1, ARL6IP4, SEPHS1, PTMS, TMEM198, MRPL4, HIPK1, LZIC, MZT2A, CHLSN, USF2, SPPL3, SHD, SETDB1, B3GLCT, S100PBP, DHRS4L2, DEGS1, TIMM10, TMEM177, LRRC23
Column: media-3.xlsx-PUS7KD-Annotation

Genes (1342): ZNF317, HNRNPA2B1, SDR39U1, IST1, ZNF266, FBLN1, MACROH2A1, SUPT16H, SAC3D1, MT-ND4, REEP2, GNG12, RCC1, NKAIN1, ZNF32, UTP3, ATRAID, STARD4, THAP12, EPN1, OCIAD1, ARL6IP4, TAF15, PLIN2, DLGAP4, NUCLEOLIN, ISL1, SCAF8, ERP29, CXCR4, PGD, PSMB1, HEXA, LEPROTL1, CDK4, HOOK2, NIT2, TMEM219, ENTPD6, ABCF2-H2BK1, EIF3L, CENPF, PDAP1, EIF4EBP2, CDKN1B, H2AX, MCRIP1, OXA1L, NUMA1, HSPA5, EBP, SLC41A3, IFT52, GRINA, MMADHC, PRORP, TMEM109, FAAP100, AP2M1, MRPL24, PCDHGB7, KCTD10, WFS1, STMN2, SF3B5, TM2D2, PRMT6, GATA3, TRADD, HDGFL2, CCDC107, CDC34, HMGCS1, LARP6, PPP1R7, SS18L1, MAX, RBMXL1, SLC30A5, THUMPD3, SLC25A4, SHD, TUFM, TPT1, POM121, ERGIC1, RAB40C, ZNF207, ZFPL1, PCDHGB2, VAT1, TOPORS, RAE1, SRSF1, DEPDC1, GNG2, DDX3X, LTAP1, CCT7, UBE2L3, GEMIN5, PAK2, CTDP1, ERCC5, TMOD1, SSBP4, GEMIN6, MKKS, AK2, ARF1, EBNA1BP2, AKT1S1, NXT1, PRR13, GCLC, CIB1, ARMCX2, TSEN15, MMP2, CCSAP, PEX11B, ATP5MC3, FAM174C, CSTPP1, SZRD1, CLPTM1L, CHRNA3, GOLGA7, SMIM19, RRP36, NSDHL, DBNDD2, PTP4A2, MFGE8, NENF, ZMPSTE24, EPAS1, MRPL3, SLC29A4, ELOF1, SYNJ2BP-COX16, CS, NDUFS4, PFN1, SNRPG, BRD3, ARAF, TAF6, PSMG3, BRK1, BCKDK, ZNF584, MPZL1, AMFR, OSBPL9, EIF2B2, SMUG1, RRP1, UQCRFS1, XPO7, THYN1, PCOLCE, S100A6, UBFD1, HSPA9, LAMTOR1, CRABP2, UBE2D2, VPS39, GUK1, INTS1, UBE2V1, TM9SF3, SF3B2, ARAP3, SERBP1, ERI1, A1BG, CPSF4, PRUNE1, MRPS21, DDX19A, COX16, NDUFAF8, GDF15, HMGB2, RAB11A, COA4, CTNNAL1, AP3B2, ZNF830, GAPDH, TSN, S100PBP, NDUFS2, ARFGAP1, ACO1, PUM2, DNAJB9, PRDX2, EMG1, ST6GALNAC5, BCR, IPO9, SAP30, EIF2B1, NOLC1, DHX15, ATP6V0D1, HNRNPDL, VPS72, PIK3R3, NME1, LRRC24, PRPSAP1, FAM50A, WDR82, NONO, CCNDBP1, HSP90B1, SEC22C, CRKL, POLDIP2, OAZ2, GTF3C1, HSD17B11, VEGFB, CYBC1, PPM1A, ARPC5, ATP6AP1, APLP1, LAMP1, LRRFIP1, MARCKSL1, LDHB, XRN2, ADAMTS9, SRC, KARS1, ADH5, ARHGDIA, RPL13A, COPS2, PDIA6, EHMT1, CDC50A, ABLIM1, NRBF2, SLBP, CCNY, TMX2, TPM4, MTFP1, NSG2, GABARAPL2, TFRC, MAP7D1, ECHS1, TRAF4, NES, RDH14, SLC71A2, EIF4B, TWSG1, RNF7, TLE5, RPL15, UNC5B, AIMP2, CHTOP, HEATR1, TMEM254, PKM, VTI1B, SYVN1, MIMS2, GCLM, PI4KB, ATP5F1C, PCDHGA6, AGPS, CAMKV, RNF187, SARAF, TADA1, PAXBP1, USO1, ZNF513, XPO6, PCDHGA8, CRMP1, GTF3A, TRAPPC13, PPP2R5C, MYBL2, PRKD3, MELK, PIGC, COQ5, COX5A, ARL6IP5, MBTPS1, SAXO6, UBE2E3, AEBP1, DYNC1H1, SMARCA5, SLC25A3, CTSC, SLC68A1, ATP13A3, TRAM1, MOCS3, AP1S2, KCTD15, KDELR2, ORC5, EIPR1, KPNA4, ZEB1, HEBP1, MIA3, FYN, TWNK, IGSF8, DEGS1, APEX1, UBE2V2, SERPINB6, GFPT1, SPOP, QARS1, EEF2, DBH, RPL35A, SLC5A6, NAXE, CASC3, CTPS1, DKK3, BCAR1, MRPL44, SLC25A5, FH, DKC1, FKBP8, PARP4, FKBP3, PTK2, FTH1, MLF2, NCAPD2, RAB1B, GINS4, HSPA13, ASB6, RAD21, SRSF10, CLPP, FBXO5, CTSD, MCM3, BUD23, GHITM, PPP1CA, UNK, ELP6, C8orf82, DOK4, GDI2, MT-ND3, TIMMDC1, SMG7, MRPL20, MYL12A, PNKP, RGS5, TUBB2A, SYNPO, RPL22, FKBP9, COMMD3-BMI1, KAT2A, FKBP10, PCDHGA7, RNF4, AMOTL1, YWHAG, TEN1, NOL6, NIPSNAP3A, CALR, ZBTB35, AGPAT5, LRPAP1, NDST1, EBPL, LHPP, HSPA8, PFKM, SBDS, DHX9, METTL13, RFX7, CLUH, BIRC5, CDC42, SUMO3, SREBF2, PHF5A, NAA15, SLC10A4, EXT2, KBTBD4, IARS2, C12orf75, RNF167, GPAT4, KLC1, CKAP5, PIN1, DLST, HAND2, WDR77, JPT2, RSBN1L, MCM2, CYP51A1, PDHB, ATP5MJ, NFYB, SMYD3, RCN2, KBTBD2, JUND, TAF7, SORBS3, PCDHGA12, CENPS, EMD, TIMM17A, ACSL3, SRXN1, SMARCD1, METRN, ASNS, COMMD7, MT-CYB, RTL8C, AHCYL1, BACC1, KRTCAP2, NSD2, PSMA2, UBE2E1, SMARCD3, TXNDC12, TBC1D16, INO80E, CKB, DYNC2I2, CIRBP, DMAC1, SMIM15, NQO1, DAD1, IFT22, FADD, APOLD1, HNRNPF, RPS8, MCM7, ZNF217, DAZAP1, NPLOC4, SAPCD2, TBC1D5, NNAT, ABCF2, NUDT21, MAGEF1, VPS51, F2R, RRAGA, ARID1B, GET3, RPP25, PRKCZ, MAN1B1, FN1, FAU, FAM107B, PGP, FAM220A, PRKACB, CHCHD4, YTHDF2, MICU1, IGSF3, CTNS, RITA1, CDCA4, B3GALT6, NUCKS1, THAP11, ERH, GDI1, CTDNEP1, SCP2, CREB3, EML4, TTYH3, IDI1, CCDC97, BIVM-ERCC5, PHKB, LRFN4, TMEM258, VOPP1, PLOD1, APMAP, RNF34, UTP6, UBE2G1, TFG, DAGLB, COX6A1, PSAP, SDHAF2, TMEM230, GPR137, ATF4, AASDH, HNRNPAB, YBX1, GATA2, NARS2, AASDHPPT, PBX3, TCEAL8, TUBB3, PEX19, CKAP4, CFAP68, NKIRAS2, TMUB1, DOLK, KDM4A, DEAF1, TOMM7, ATAD3A, UBR4, AHCY, SND1, ZPR1, XPR1, DBP, OTUD5, ADSS2, LEPR, TTC4, MLLT1, KATNB1, PCDHGA9, AKT1, NT5C1B-RDH14, TUBB4B, H2AZ2, ARHGEF7, MAEA, NMB, CBX1, FNDC10, LIG1, CENPS-CORT, HDGF, PUF60, INPPL1, CCDC106, INTS10, RPUSD4, TOMM40, PTRH2, HMGN2, IPO8, AFMID, TOLLIP, KCTD1, NUBP2, ATP2A2, POLR3H, RUNDC3A, HAPSTR1, TARDBP, CDC6, SPTSSA, RAB9A, OXLD1, RABGAP1, SAE1, RNF40, PSMB5, PACRGL, CACNG4, SULF2, TMEM218, CD63, DPYSL5, ARMC10, CTNNB1, GTF2I, CDCA7, RER1, MRFAP1L1, PSMD4, FSTL1, NR2C1, DUS1L, ATP5F1E, NUP153, GTF3C6, DAPK3, MRPL52, MAGED1, MTDH, EIF3I, MMS19, RGS4, MAPKAPK3, RNGTT, TSR3, PRKAG1, VKORC1, UBTD2, TRMT10C, NUDCD3, H1-0, ARF4, TLCD3A, VGLL4, CCDC91, PPP4R3B, UQCC4, OGDH, GNB1, PCDHGA10, POLR2G, PCDHGA1, CERS2, YBEY, SPATA7, SCG3, CD9, THOC5, ISG20L2, SRSF6, TAB2, EIF5A, PCDHGA5, DHDDS, GIT2, DDX5, MTERF4, SIGMAR1, LBR, DDHD2, HNRNPA0, COQ4, MTMR1, NACA, MDH1, SKIC3, MPRIP, DPH3, FAXC, HDAC6, AKT2, CDIPT, CHD8, ACAT2, CD81, INA, EDF1, ALDOA, FIBP, BEX2, BEX4, DBI, POLR1D, PABPC1, MXRA7, RBM14-RBM4, PNPLA2, TMEM160, GSTO1, CSDE1, YWHAQ, HUWE1, PCBP4, TCP1, DDB1, IMPDH2, WDR5B, SNRPD3, PODXL2, TMEM38A, VPS37C, BUD31, RBM17, POGK, CREG1, NBL1, PMPCB, TMEM115, GUCD1, SATB1, RABIF, NRSN2, ATP6V1H, ABHD17A, GNA12, POGZ, EIF3A, RAB4A, POLE, SNRPE, C2orf42, IP6K1, HIBADH, AKR1B1, CD24, CREB3L4, AP4M1, ANTKMT, CENPB, DHX30, UNC119, FAM171A1, COASY, C1QBP, EFTUD2, CCDC22, ARPC2, UHRF1, RTF2, NOA1, CDC37, TELO2, POLR2E, CSNK1G2, KDM2B, MPLKIP, PCDHGB4, UBE2J2, AP2B1, XRCC5, SRSF4, JAK1, CLSTN1, RPL10, COPS6, CUL3, VPS26B, GABARAP, GNPDA1, DESI2, PRMT5, HECTD1, RPL14, GTF3C2, PCDHGB5, WDR35, AADAT, TRABD, TATDN2, CAPRIN1, ARHGEF19, SLC25A17, GRWD1, PDE9A, EFNB2, BAX, LAPTM4B, MT-ND5, SPPL3, AUP1, MDK, STK38, TPM3, FJX1, ZYX, ZNF25, SGCE, CYREN, NREP, UBE4B, PPP1R14B, SLC2A1, WDR18, CBX5, ARF6, PCDHGC5, NELFB, PDHA1, PLD3, NIPA2, FOXK2, C9orf85, CARM1, DHCR7, MCM5, AKAP1, SNRNP35, GOLT1B, GTF2E2, CD2BP2, PAIP2, HP1BP3, TAF10, NME1-NME2, BTG1, PCK2, GATAD1, PCDHGA2, DYNLL2, RHOC, URI1, FBXW9, RPL36A-HNRNPH2, UROS, TAF9B, PJA1, RALA, CAPN1, MRFAP1, CDK5RAP3, HSPD1, MTCH2, TSPAN17, UBP1, MTRES1, NIFK, CARS2, KYAT3, STMN1, M6PR, RTN4, SEC16A, G3BP2, EIF3F, PTDSS1, TPRA1, POLR2D, TIA1, ISOC1, ZC3H18, TBPL1, TIMM13, GABPB1, HPS4, PCDHGB1, ZMAT2, STX4, DHX8, GTPBP3, SMAP1, CTDSP2, OPN3, ATP5F1A, AP1B1, GTF3C3, SARS1, C1orf122, SPTBN1, CCNG1, LTBP3, TUSC1, TKT, BCAP31, INSIG1, EIF2AK1, RRP1B, SOCS5, RALGDS, PIGY, INTS15, DIABLO, CCT8, RNF139, GNG11, DMWD, STK24, PGM3, SUMO2, BLOC1S2, SLC25A20, ETF1, ENSA, BMS1, CFAP97, PSMA6, PCDHGB6, SLC25A29, RPSA, DMAC2, TOPBP1, IPO11, HSBP1, SLC25A23, SMO, STRIP1, INSIG2, SRP68, SCFD2, ACVR2B, RHOT1, CHN1, KANSL3, TYMS, COLEC11, PRKCSH, MYBBP1A, ARPC1A, PRKAR1A, HIF1A, HNRNPA3, CDC123, TBC1D1, NDFIP1, SSBP3, TOMM20, TRIM24, NR2F6, USP22, PRR7, MCL1, ATP6V0B, FSCN1, USF2, RUVBL1, FTL, CFL2, PKN1, WDR26, SELENOH, WDR45, TP53BP2, HNRNPU, TUBA1A, LEPROT, ELOB, UBE2D3, DBNL, BAZ1B, MBD1, DNAAF5, ATP6V1B2, GM2A, CDK2, SERP1, SPART, ADNP2, CALU, EI24, ACLY, SYNGR2, NCBP2AS2, STRAP, CLP1, RUVBL2, MT-ND1, LAMP5, GRB2, CHST14, GFM1, PAPOLA, AP1S1, NT5C3B, GOSR2, GSTP1, SGO1, TAF12, PHF13, B4GALNT1, TCF3, KNOP1, COMMD4, VIM, FAM32A, UBE2D4, CFAP20, MTA1, PSMD3, HDAC3, PIP5K1A, APP, KCTD3, USP1, HEXIM1, UBE2Q1, COPRS, DDX47, LAMTOR5, MATR3, UQCC3, CENPA, UBE2W, CPSF2, TAF1C, CBFB, DAPK1, MARS1, ILF3, PSMD13, SEZ6L2, GARS1, TMEM222, EIF4A1, DUSP6, CDKN2C, INTS9, YWHAZ, HNRNPK, ANKRD10, RBMX, GTF2F1, SH2D3C, SDHAF1, MARCHF5, SMG5, TBX3, RBM15B, SSR4, TMEM14B, HSPH1, SLC7A1, WARS1, COPA, CHD4, SCNM1, ARLN, MBD3, TSC22D1, CCNI, SLU7, ZCCHC8, MLLT11, LRRC8D, GNPAT, CREBBP, PYURF, H1-10, DNAJA1, TSPAN4, NCBP3, NARF, PPM1B, CPTP, YIPF3, ATXN7L3B, ABHD8, HSPB1, LMBR1, HDLBP, SDHC, AIDA, LRRC59, SRSF3, EIF3B, ZKSCAN1, NHP2, TPGS2, SETMAR, SUMO1, NPM1, MTFR1L, BTF3, COA3, PTP4A1, TMEM141, PCDHGA11, MRPS14, IPO7, CRTAP, MSH6, CACHD1, ITM2C, ZNF581, MRPL33, SCAMP4, PSMB4, DDX17, TFDP1, ANO6, SEPTIN2, HARS2, FZD7, EXOSC4, SUN1, PTTG1IP, MOGS, RPN2, GPI, TMEM138, SEC61A1, COX7A2, KIF2A, TBL3, SNRPA, SLC44A2, TMEM98, WSB2, RAB5A, RBP1, GDAP1, UBE2S, RPLP1, TXNRD1, GLRX3, PCDHGC3, FAM168B, PHPT1, CLTC, NME4, MOV10, SYNCRIP, ABL1, RCL1, NDUFB3, RET, KXD1, BRI3, OCRL, MYL6B, LRP10, LAPTM4A, ASAH1, FNBP1L, EDC3, NNT, IRS2, VCF2, DYNLL1, DPH5, TMEM43, MUL1, FADS2, ETV4, NETO2, ARMC8, PA2G4, ECE1, MCM4, SUB1, ARPC1B, ZNF598, NGRN, THY1, PPIB, RFC3, AXIN1, MCFD2, PRXL2A, C7, JMJD8, STARD7, TTC27, AFAP1, WDR12, NAXD, BANF1, MAPK14, DDX42, PIR, NT5C, ACTR3, MAPK3, ACTR6, DYNLRB1, SET, RBM4, MTX1, PPP1R9B, RPLP0, ZFTA, SLC75A1, RAD23B, COX6C, COPB2, B4GALT3, IFT81, P4HB, CCNL2, HMGCR, POLA2, HADHA, PRRC2B, SCAF1, SMC4, B4GALT2, PSMB2, SKP1, DPH2, ACAA2, HSP90AA1, CEP164, RHOA, GPX4, CBX2, ADORA2A, PCDHGC4, PCDHGB3, POLD2, DCTN3, TIMM17B, FAM209A, ARL6IP1, ANP32E, GNAS, MVD, SRPK1, SF1, RAB6A, STMN3, ZDHHC4, TMEM127, FKBP4, RNASEH2A, PEDS1-UBE2V1, KLHL13, LARP1, ZBTB38, PRMT1, PFKP, BTBD2, TMBIM6, CREBZF, JAM3, EIF4EBP1, NDUFB9, DUSP4, ZFAND6, PSME3, RPL18, SCRN1, NCOR1, NIP7, PCDHGA4, MT-CO1, MINPP1, SMARCA4, EFEMP2, TYW2, MAP2K7, MRPS26, COX20, FNDC3A, ATXN10, PCDHGA3, ANKRD9, HMG20B, RHBDD2, ST13, SEPTIN9, CDC20, NIPSNAP2, UBA52, MINDY3, IPO5, BRAT1, ACTR1A, SELENON, NOP10, FASN, WDR45B, ARV1, XPO1, NCKAP1, PCNA, CCND1, CNP, PSME4, EVL, ACTR2, SLC71A1, QSOX1, FLAD1, DICER1, TAF1D, MAB21L1, D2HGDH, THRAP3, HLA-A, TOE1, TNIP1, RELA, BAMBI, CD164, ASPH, COX7C, PTPA, DDX46, CIZ1, NICOL1, NACC1, THSD8, INPP5F, EGFR, ZNHIT1, PFDN5, CBX3, YTHDF1, CDK2AP1, TIAM2, IDH3B, HNRNPH2, CHD6, NAA50, B4GAT1, RSL1D1, HNRNPC, CUL4B, BMI1, PGAM1, KDM5B, SEPHS1, LYSMD2, EFHD2, CZIB, SLC37A3, POLR2J, WBP1L, EGLN3, AGAP3, MAZ, HPRT1, FAM177A1, STIM1, DUT, SNRPF, RABL6
Column: media-4.xlsx-SupplementaryTable4-Annotation

Genes (51): INSIG2, RPL22, PARP4, AMOTL1, USF2, TTYH3, DMAC1, SLC2A1, AMFR, TPRA1, KCTD3, AK2, MCM5, SLC30A5, PRR13, ZNF266, CDC6, B4GALNT1, FBXO5, EFEMP2, TAF9B, PIR, ZNF317, AASDHPPT, KCTD1, PMPCB, NKAIN1, ERH, NES, RNF167, THY1, DKC1, SCAF1, RAD21, ST13, UHRF1, SCP2, PHF13, EIF4EBP2, PSMB2, SPPL3, CCDC22, TWSG1, FKBP4, HPS4, RHBDD2, GTF3C2, CKAP5, HECTD1, HDGFL2, IDI1
Column: media-5.xlsx-SupplementaryTable5-Annotation

Genes (729): RPL14, ZNF513, SLC30A5, DDB1, SATB1, CALR, TARDBP, SKP1, PTTG1IP, DLGAP4, MPRIP, NUCKS1, FAM171A1, SMPD4, SLC10A4, NAXD, YWHAG, MBD1, NIPA2, PTDSS1, ACTR2, STK24, RER1, RPL22, NT5C3B, GPI, PPP4R3B, RFLNA, HECTD1, SHD, OAZ2, UBTD2, POLR1D, USF2, BAZ1B, PIGY, BRD3, PSMD3, SLC41A3, AASDHPPT, MT-ND1, HNRNPA3, TBC1D16, PUM2, DDX42, ERH, TAF15, SF1, QARS1, ARAP3, TPGS2, APEX1, SDHAF1, CFAP97, TMEM218, DPH2, SSR4, SMIM15, PTPA, CHRNA3, CKAP5, KIF2A, MYL12A, HARS2, GLRX3, SAP30, LAPTM4B, THAP11, SRSF1, UBE2L3, EIF3A, CCNI, POLD2, AUP1, STMN3, NDUFAF8, RCL1, VPS72, MYBL2, DEGS1, TATDN2, ZNHIT1, NIT2, QSOX1, GRB2, CENPS, UBE2E1, SZRD1, PIP5K1A, PIGC, GATA3, RBM15B, CREBZF, IGSF8, USP1, H1-10, DYNLL2, CUL3, AKAP1, TCF3, ATP6V1H, HNRNPAB, PABPC4, DICER1, UQCC4, NPLOC4, RNF187, YTHDF1, CDIPT, CCT8, CCND1, SERP1, IMPDH2, INSIG2, GNAS, NHP2, RNF40, MDK, DYNC1H1, SPTBN1, USP22, CAMKV, MYL6B, UHRF1, TOMM40, SEZ6L2, LAMP5, FTL, FKBP10, GUK1, DAZAP1, NKAIN1, EIF4B, OCRL, R3HDM4, RAB40C, CZIB, ZNF266, MDH1, B4GALT3, KDM2B, MATR3, CLTC, EXT2, MINDY3, CCDC106, FBXO5, SSR2, UBP1, DHX9, NUDT21, INA, LARP1, UROS, ATP5MJ, POM121, FASN, IPO5, DPYSL5, YWHAQ, NETO2, HNRNPA2B1, RHOA, SERPINB6, POLR2D, KDELR2, CD164, TKT, CD81, UBE2J2, ATF4, NDST1, RAD21, RUVBL2, TMX2, ZDHHC4, COX20, NSG2, NDUFB3, PMPCB, ARL6IP1, CDC50A, GEMIN6, GATAD1, MAGED1, SNRPA, DYNC2I2, UBR4, MAZ, NAXE, MACROH2A1, DOK4, SGK1, AMOTL1, SLC25A5, DKK3, FSTL1, IFT46, GTF3C1, ASB6, ZNF12, SMG7, AK2, MLLT11, CDC42, RPL18, THY1, BEX4, CENPA, CCNG1, BCAP31, PRKD3, POLDIP2, DDX5, GOSR2, FAU, CDC20, CHTOP, ADSS2, EEF2, RSL1D1, NACA, HDGFL2, HSPA9, CREBBP, WDR26, MCM7, BACC1, TPT1, SARS1, SEPTIN2, SMC4, SLC71A2, P4HB, CDK4, PAPOLA, MIMS2, SMG5, PHF13, SEC22C, ERGIC1, SIGMAR1, MRPS26, HNRNPUL1, FAM107B, EIF5A, CDKN1B, MRPL3, COLEC11, LAMTOR5, ARMCX2, HAND2, UBFD1, GABARAP, MARCKSL1, AHCY, COMMD7, MAP2K7, SUMO1, SPPL3, EIF3F, FBLN1, METTL13, RHOC, PTRH2, FKBP4, GTF3C6, FOXK2, KATNB1, NES, DKC1, SRSF10, NOP10, REPIN1, DUT, DNAJB9, CXCR4, WDR77, THOC5, XRCC5, SLC25A29, RNF167, PTPN11, EML4, INTS10, HSP90B1, CAPN1, NUP153, CARM1, PLD3, ZNF358, COX6A1, DNAAF5, NELFB, TPM3, LRRC24, WDR35, HMGB2, GTF2I, PRR13, IP6K1, MCM2, RTN4, EIF4A1, DPYSL2, C1orf122, NUMA1, GFM1, PKM, SCG3, GSTP1, TFDP1, TMEM43, TUFM, BAMBI, UBE2D4, TSR3, ELOB, SH2B1, TAF1D, ANP32E, HNRNPH2, MAEA, DIABLO, JMJD8, IARS2, SRSF3, CCNY, ARLN, TOMM20, H2AX, CENPF, AP2B1, HPRT1, AP3B2, BUD31, FIBP, TIMMDC1, NGRN, KPNA4, TCP1, TMUB1, NIP7, KCTD3, IPO9, ZFAND6, ACTR6, MCM5, GNG12, MCFD2, RBM14-RBM4, SCCPDH, EIF3L, CDC6, SMARCA5, CCSAP, PLIN2, B3GALT6, LBR, RBMX, FSCN1, BIN1, SCRN1, PSMB4, EIF4EBP2, CBFB, INTS1, GATA2, SLC37A3, SEC16A, SLC2A1, HMGCR, RPLP1, RAB5A, SKIC3, MRPS21, GNA12, ZNF581, AP2M1, RPL36A-HNRNPH2, HSPD1, PSMD4, STMN2, NONO, ACAA2, POLA2, LAMP1, CTNNAL1, WDR82, CALU, RPS24, ACSL3, NARF, DDX17, DAPK1, UBE2V2, ZNF664, IDI1, PSMB2, ATP5F1C, BANF1, VIM, NPM3, HSPA8, ENTPD6, PRRC2B, PYURF, SAE1, HSBP1, SLC25A4, CIRBP, DHCR7, CENPS-CORT, C7, CTNNB1, SRC, HNRNPF, RNF130, ABLIM1, RPL13A, AFAP1, STARD7, TIA1, RBM17, BTBD2, HP1BP3, PPP1R9B, AIMP2, LMBR1, DCTN3, EIF3B, SS18L1, SF3B2, FADD, RAD23B, LRRC8D, PTK2, EVL, SLC7A1, DDX46, IRS2, CDC123, KCTD1, COX7A2, CRMP1, FNDC3A, PRPSAP1, RHBDD2, TUBB3, AMFR, SMUG1, LAMTOR1, EIF2AK1, GSTO1, SND1, RAB9A, ARF1, PHF5A, SCAF1, CBX5, DDX3X, SF3B5, ELOF1, EMG1, ATP5F1E, SAC3D1, SEPTIN9, COX16, CCNL2, TFG, RGS5, COA3, NCAPD2, PSMA6, MTX1, CD2BP2, ITM2C, PPIB, UQCRFS1, MICU1, AXIN1, TMEM14B, HEXA, FNBP1L, ARPC5, STRAP, HNRNPC, PPP2R5C, HDAC6, KBTBD2, TSC22D1, SEPHS1, PAK2, TMEM160, COA4, KARS1, ATXN7L3B, C1QBP, TYMS, CTDSP2, BCKDK, LRRN3, MTDH, RPL15, UNC5B, HSPA13, PRKCSH, PFDN5, RAB4A, NR2F6, COX6C, FAXC, POGK, WSB2, ZFTA, DBNDD2, TCEAL8, MRFAP1, UBA52, TIMM17A, MSH6, MXRA7, PA2G4, CD24, M6PR, B4GAT1, LDHB, MMP2, GHITM, PRDX2, SYNJ2BP-COX16, SGCE, RAB11A, PCOLCE, RGS4, CTDNEP1, ISOC1, HDGF, JUND, TAF10, SMIM19, ETV4, PSAP, GTF2F1, CLPP, ID2, SMARCA4, BIRC5, HOOK2, UBE2S, PPP1R14B, RAE1, ZMAT2, TBX3, C8orf82, RPP25, BEX2, PFKM, HSP90AA1, TMEM109, RPL10, SMARCC1, PRMT6, ATP2A2, KDM4A, NME1, HDAC3, PSMB1, ZNF207, TIMM13, CRTAP, MRPL33, SNRPE, GAPDH, DHX15, PFN1, ST13, TIAM2, SYVN1, RABL6, SMAP1, C2orf42, DCAF7, SRP68, SERBP1, ASNS, NME1-NME2, CUL4B, POLR2E, SRSF4, BTG1, MT-ND5, RNF7, TOMM7, FAM174C, ETF1, OCIAD1, FLAD1, UBE2Q1, WDR12, H2AZ2, YY1, THYN1, MCM3, JPT2, HMGN2, CHN1, WAC, IFT22, CACNG4, EDF1, CHD4, MT-ND3, DNAJA1, ARHGDIA, DBH, ABL1, SELENOH, LAPTM4A, MELK, GDAP1, MAB21L1, GDI1, ARF6, OTUD5, TTYH3, RPLP0, PSME4, TSN, CSK, RAB1B, ELP6, PRXL2A, SCAF8, VPS39, NRSN2, ZNF775, SCP2, PPP1CA, NPM1, NMB, PHPT1, NIFK, KLC1, F2R, BMS1, TBC1D5, PTP4A1, DAGLB, ABHD17A, DESI2, ATP6AP1, RPL35A, AGAP3, COPA, MLLT1, GNPAT, TMEM219, GTF3C2, EFTUD2, TPM4, SLU7, BCL7A, WDR45, PODXL2, BTF3, AKT1, DPH5, UQCC3, SPOP, TUBB4B, BAX, ERP29, GNG11, SCNM1, THAP12, RBP1, RBM4, EIPR1, H1-0, TOPBP1, UBE2G1, SEPTIN7, KBTBD4, YTHDF2, DAD1, ZNF317, COX5A, HNRNPA0, TRIM24, ABCF2-H2BK1, VPS26B, RAB6A, APLP1, ACTR1A, WDR45B, EIF3I, RPL38, RABGAP1, YBX1, CYBC1, SLC5A6, SRPK1, SRSF6, RRP36, GABARAPL2, XPO1, ABCF2, PCNA, EBPL, TXNRD1, MRPS14, ACVR2B, METAP2, ARV1, ZPR1, ZFAND5, CKB, PSMD13, ISL1, PCBP2, HNRNPDL, PPM1B, ECHS1, CCT7, PFKP, DLST, RPL19, MRFAP1L1
Column: media-6.xlsx-SupplementaryTable6-Annotation

Genes (41): PHF13, PMPCB, TTYH3, FBXO5, RNF167, AMFR, AMOTL1, ST13, HECTD1, SH2B1, UHRF1, DKC1, USF2, EIF4EBP2, RPL22, KCTD1, SLC2A1, AASDHPPT, MCM5, GTF3C2, HDGFL2, ERH, SPPL3, SCAF1, RHBDD2, AK2, NKAIN1, INSIG2, RAD21, CKAP5, KCTD3, ZNF266, IDI1, NES, PSMB2, PABPC4, SCP2, CDC6, SLC30A5, THY1, FKBP4
Column: media-7.xlsx-SupplementaryTable7-Annotation

Genes (14): GRK3, CUX2, S100A13, TUBB, VIP, PLXNA2, KCTD12, ID1, IGFBP5, PTN, ID3, SGK1, ID2, LRRN3
Column: media-9.xlsx-Up-Downregulated_Genes-Upregulated_Gene

Genes (12): TIAL1, SPOCK1, RTL1, GFRA3, NEUROG2, RAMP1, RPL18, POLR1H, CHGA, CHGB, DLK1, SCX
Column: media-9.xlsx-Up-Downregulated_Genes-Downregulated_Gene

Genes (7): SGK1, GRK3, ID1, TUBB, VIP, PLXNA2, ID2
Column: media-9.xlsx-KEGG_2021_UpregulatedGenes-Genes

Genes (7): PLXNA2, ID1, PTN, IGFBP5, GRK3, SGK1, TUBB
Column: media-9.xlsx-Reactome_2022_UpregulatedGenes-Genes

Genes (10): POLR1H, CHGA, RAMP1, RPL18, DLK1, TIAL1, SCX, SPOCK1, GFRA3, NEUROG2
Column: media-9.xlsx-GO_Biological_Process_2023_Down-Genes

Paper: PMC10996719
